Paper: PMC4008408
Source: Rummagene, which extracts columns of genes from supplementary tables. Genes are given as human symbols even where the study used another organism, and not in the table's order.

Column: 1471-2407-14-288.nxml--Symbol
Caption: Oligonucleotide Microarray (Agilent), containing ~ 44,000 genes. Microarrays were performed on HPMCs exposed to **3**  Cell death biological function category showing a significant fold change in genes belonging to HPMCs exposed to malignant ascites compared to benign fluids (Fold change > 2, P < 0.05)BDKRB1IL-8SOX17BMP2NR4A3RASD1PHLDA1TRIB3HBEGFSPRY2AREGDDX58DEPDC1IRS2SMAD5MT1AMAP4K4
Genes (16): BMP2, IRS2, RASD1, SPRY2, NR4A3, AREG, DEPDC1, SOX17, PHLDA1, TRIB3, SMAD5, BDKRB1, HBEGF, RIGI, MAP4K4, MT1A
